Paper: PMC4026869
Gene lists read by software from the paper's tables and supplementary files (Rummagene). Names were converted to human gene symbols, whatever the organism studied; row order is not kept.

Column: BMRI2014-171892.nxml--Target
Caption: 16 RTK pathways. Summary of RTK pathways used in our study is provided in **Table 1**  Curated drug target centric pathwaysEGFRPDGRFBERBB2METERBB4KITFLT4PDGFRATEKRETFGFR1EPHA2FGFR3FLT3FGFR2
Genes (14): EGFR, EPHA2, ERBB2, ERBB4, FGFR1, FGFR2, FGFR3, FLT3, FLT4, KIT, MET, PDGFRA, RET, TEK
